Paper: PMC9889637
Gene lists read by software from the paper's tables and supplementary files (Rummagene). Names were converted to human gene symbols, whatever the organism studied; row order is not kept.

Column: Table_1.XLSX-1-Gene
Caption: HRGs were downloaded in MSigDB.3 The full details of these genes were shown in **Supplementary Table 1**  Click here for additional data file
Genes (51): NLRC4, TIRAP, NOD1, CHMP2A, GSDMA, BAK1, GSDMC, NLRP1, CASP5, SCAF11, GPX4, NLRP7, TNF, CYCS, CASP6, BAX, IL1B, CASP9, PYCARD, NLRP6, CHMP4C, NLRP3, PLCG1, CASP4, GSDMB, IL6, IL18, PRKACA, CHMP4B, TP53, TP63, PJVK, CHMP2B, CASP3, AIM2, GZMB, GZMA, CHMP3, GSDMD, CHMP7, CHMP4A, IRF2, HMGB1, IRF1, IL1A, CHMP6, ELANE, CASP8, NLRP2, NOD2, CASP1
